Source: Rummagene, which extracts columns of genes from supplementary tables. Genes are given as human symbols even where the study used another organism, and not in the table's order.

Genes (6): PDCD1, TIGIT, CTLA4, HAVCR2, LAG3, CD274
Column: fimmu-16-1680437.nxml-Table_1-Genes

Paper: PMC12756145
